Gene lists read by software from the paper's tables and supplementary files (Rummagene). Names were converted to human gene symbols, whatever the organism studied; row order is not kept.

Genes (2204): A2M, AAAS, AARS2, ABAT, ABCA1, ABCA5, ABCA6, ABCA9, ABCB1, ABCC1, ABCC3, ABCD4, ABCG1, ABHD11, ABHD12, ABHD17B, ABHD8, ABLIM3, ACADM, ACADSB, ACER2, ACKR2, ACLY, ACO1, ACOT11, ACOX1, ACP2, ACP5, ACSL1, ACSL3, ACTB, ACTN1, ACTN4, ACTR10, ACTR1A, ACTR1B, ACTR2, ACTR3B, ACVR1, ACVR2A, ADAM17, ADAM9, ADAMTSL4, ADAP1, ADAR, ADAT2, ADD1, ADD3, ADGRG6, ADHFE1, ADI1, ADK, ADPGK, ADRM1, AFDN, AFF1, AFF4, AFG1L, AFTPH, AGAP3, AGGF1, AGO1, AGO3, AGPAT2, AGPAT3, AIFM2, AIG1, AK3, AK4, AKAP19, AKAP7, AKAP9, AKR1A1, AKT1, AKT1S1, AKTIP, ALDH3A2, ALDH9A1, ALDOA, ALG1, ALG11, ALKBH5, ALKBH7, ALS2, AMFR, AMPD2, AMT, ANAPC16, ANG, ANKEF1, ANKRD13D, ANKRD28, ANKRD37, ANKRD40, ANKRD50, ANKS3, ANO6, ANO8, ANPEP, ANXA11, ANXA4, ANXA7, ANXA9, AOC3, AOPEP, AP1AR, AP1G1, AP1G2, AP3B1, AP3S1, APAF1, APLP2, APMAP, APOC1, APOL1, APP, APPBP2, AQR, ARAP1, ARB2A, ARCN1, ARF1, ARF3, ARF4, ARF6, ARFGAP1, ARFGAP3, ARFGEF2, ARG2, ARHGAP1, ARHGAP12, ARHGAP17, ARHGAP18, ARHGAP21, ARHGAP26, ARHGAP45, ARHGAP5, ARHGEF1, ARHGEF10L, ARHGEF12, ARHGEF2, ARHGEF3, ARHGEF7, ARID5A, ARID5B, ARIH1, ARIH2, ARL2BP, ARL6, ARL8B, ARLN, ARMC5, ARNT, ARPC1B, ARPIN, ARPP19, ARRB2, ARRDC3, ARSB, ARSG, ASAH1, ASAP1, ASAP3, ASB16, ASB2, ASB8, ASGR2, ASH2L, ASL, ASPA, ASXL2, ATAD5, ATF2, ATF6, ATG2A, ATG5, ATL3, ATMIN, ATP10D, ATP11A, ATP1B1, ATP2B1, ATP6V0A1, ATP6V0D1, ATP6V0E1, ATP6V0E2, ATP6V1C1, ATP6V1G1, ATP7B, ATRN, ATXN1, ATXN1L, ATXN2, ATXN7L2, ATXN7L3, AVEN, AVL9, AVPI1, AXIN1, AZI2, AZIN1, B3GNT2, B4GALT5, B4GALT7, BAG1, BAG2, BAIAP2, BATF2, BAZ1B, BBS5, BBS9, BCAT2, BCL2L1, BCL2L11, BCL2L13, BCL3, BCL6, BCL7B, BCL9L, BCO2, BDH1, BEND3, BET1L, BIRC6, BLCAP, BLVRB, BMF, BMP2K, BNIP2, BNIP3, BPTF, BRI3, BRIP1, BRK1, BRPF3, BSG, BTBD10, BTBD19, BTBD3, BTF3L4, BTG1, BTN3A1, BTN3A2, C11orf24, C12orf57, C14orf119, C17orf75, C19orf12, C1RL, C20orf96, C2CD5, C4BPB, C6orf89, CA13, CAB39, CABIN1, CABLES1, CACFD1, CALD1, CALM1, CALM2, CALR, CAMKK1, CANT1, CANX, CAPG, CAPN1, CAPNS1, CAPRIN2, CAPS2, CAPZA2, CARS2, CASC3, CASK, CASKIN2, CASP7, CASP8, CASP8AP2, CAST, CBX1, CC2D1B, CCAR2, CCDC117, CCDC12, CCDC150, CCDC154, CCDC183, CCDC43, CCDC57, CCDC88B, CCDC88C, CCDC92, CCDC93, CCM2, CCNB1IP1, CCNDBP1, CCNL1, CCNYL1, CCSER2, CCT5, CD14, CD2AP, CD320, CD55, CD63, CD68, CD7, CD9, CD99, CDC14B, CDC27, CDC34, CDC42, CDC42BPA, CDC42EP2, CDC42EP4, CDC5L, CDC73, CDH24, CDIP1, CDIPT, CDK19, CDK2AP2, CDK6, CDS1, CDV3, CEACAM1, CEBPB, CEBPZOS, CELF1, CEMIP2, CENPP, CEP131, CEP135, CEP170B, CEP295, CEP41, CEP78, CEP95, CERK, CERT1, CFAP61, CFAP69, CFL1, CHCHD7, CHD3, CHD8, CHFR, CHID1, CHMP2A, CHMP3, CHMP7, CHN2, CHP1, CHRAC1, CHRNB2, CHRNE, CHST13, CHST15, CHTF8, CIAO2B, CIC, CIDEB, CIP2A, CITED2, CIZ1, CKAP4, CLASP1, CLCN3, CLCN7, CLDN12, CLEC16A, CLIC1, CLIC4, CLIP1, CLK1, CLN3, CLNS1A, CLOCK, CLPTM1L, CLTA, CLTC, CMC1, CMC2, CMPK1, CMTM7, CMTM8, CMTR2, CNBP, CNDP2, CNEP1R1, CNOT1, CNPPD1, CNPY3, CNTNAP1, CNTRL, COASY, COG3, COG4, COG6, COMMD7, COMT, COMTD1, COPB1, COPB2, COPS3, COPS6, COQ10B, CORO1B, CORO1C, COX6A1, CP, CPD, CPEB3, CPOX, CPQ, CPT1A, CPTP, CREB1, CREBRF, CRELD1, CREM, CRK, CRKL, CRLS1, CRTAP, CRTC2, CRYL1, CSGALNACT2, CSNK1A1, CSNK1D, CSNK1G2, CSRP1, CSTB, CTDP1, CTDSP1, CTDSP2, CTH, CTIF, CTNNA1, CTNNB1, CTNNBIP1, CTSA, CTSB, CTSD, CTSH, CTTN, CUEDC1, CUL5, CUL7, CUTC, CXADR, CXCL2, CYB5A, CYB5B, CYB5R3, CYBA, CYLD, CYP27A1, CYP2R1, CYP3A5, CYP51A1, CYTH2, D2HGDH, DAAM1, DAD1, DAGLB, DAPP1, DARS1, DAZAP2, DCAF10, DCAF12, DCAF15, DCAF4, DCAF5, DCAF6, DCBLD1, DCLRE1C, DCP1A, DCTD, DCTN1, DCTN4, DCUN1D3, DCXR, DDHD1, DDIT4, DDX18, DDX6, DEDD2, DEF8, DENND2B, DENND4A, DENND4B, DENND4C, DENR, DEPDC5, DEXI, DGKA, DGKD, DGUOK, DHCR24, DHCR7, DHDDS, DHRS3, DHRS7, DHX57, DIABLO, DIO1, DIPK2A, DIS3L, DLC1, DLG5, DLGAP4, DMAC2L, DMPK, DNAAF9, DNAH1, DNAH14, DNAJB14, DNAJB9, DNAJC12, DNAJC5B, DNAJC6, DONSON, DOP1B, DPEP2, DPP8, DPY19L1, DRAM1, DRC8, DRG2, DSTYK, DTD1, DTX4, DUS2, DUS4L, DUSP10, DUSP11, DUSP22, DUSP28, DUSP3, DUSP4, DUSP6, DYM, DYNC1LI2, DYNLL1, DYNLRB1, DYNLT1, DYRK1A, DZANK1, E2F3, E2F4, ECE1, ECH1, ECI1, ECM2, EDC3, EDEM1, EDEM2, EEA1, EEF2K, EEIG1, EEPD1, EFCAB14, EFTUD2, EGLN2, EGLN3, EHD4, EIF1, EIF1B, EIF2AK1, EIF2AK3, EIF4EBP1, EIF4G2, EIF6, ELAC2, ELL, ELMO1, ELOVL1, ELOVL6, ELP6, EML2, EML4, EMP2, ENC1, ENG, ENO1, ENO2, ENOSF1, ENTR1, EOGT, EPAS1, EPB41L2, EPB41L3, EPDR1, EPG5, EPHX1, EPM2AIP1, EPOR, EPRS1, ERCC1, ERF, ERGIC1, ERGIC3, ERLEC1, ERN1, ERRFI1, ESCO1, ESYT1, ESYT2, ETF1, ETFA, ETFB, ETFRF1, ETHE1, ETNK1, ETS2, EVL, EXOC2, EXOC6B, EXTL3, EZH1, EZR, F11R, F5, FAAP20, FABP3, FADS1, FADS2, FAF2, FAM107B, FAM110A, FAM120B, FAM135A, FAM13A, FAM161A, FAM162A, FAM174A, FAM177A1, FAM186A, FAM241A, FAM3A, FAM47E, FAM53B, FAM8A1, FANCA, FANCL, FARP1, FASN, FBLN1, FBXL12, FBXL18, FBXL8, FBXO25, FBXO28, FBXO3, FBXO33, FBXO38, FBXO7, FCGRT, FCHO2, FCHSD2, FDFT1, FDXR, FEM1B, FER, FEZ2, FGD4, FGFR1, FGGY, FHIP2A, FHIT, FILIP1L, FKBP1B, FKBP4, FLII, FLNA, FMNL1, FNBP1, FNDC3B, FNIP1, FNIP2, FOSL2, FOXJ3, FOXN2, FOXP1, FOXP4, FOXRED2, FPGS, FRAT1, FRAT2, FRK, FRMD8, FRRS1L, FRS2, FRY, FTH1, FTL, FYB2, FYCO1, FZD5, G6PC1, GAB2, GABARAPL2, GADD45A, GADD45B, GAK, GALE, GALM, GALNT4, GAPDH, GATAD2B, GATD3, GCA, GCHFR, GCNT1, GDE1, GDI2, GDPD1, GDPGP1, GFI1, GFPT1, GGA1, GHDC, GINS3, GK, GLG1, GLIS3, GLMN, GLRX, GLS2, GLUD1, GLYATL1, GLYCTK, GMPPA, GNAI2, GNAI3, GNAL, GNE, GNG4, GNG5, GNS, GOLGA2, GOLGA4, GOLGA5, GOLGB1, GOPC, GORASP2, GOSR2, GPATCH3, GPATCH8, GPC6, GPCPD1, GPI, GPN1, GPN3, GPR108, GPR155, GPR157, GPR160, GPR35, GPRC5A, GPRC5B, GPS2, GPSM1, GPX1, GRB2, GRK2, GRK6, GRN, GRSF1, GSDMD, GSK3A, GSK3B, GSN, GSS, GSTM2, GSTO1, GTF3C6, GUSB, GZF1, H3-3B, HACD3, HAL, HAPLN4, HAUS8, HCFC2, HDAC1, HDAC11, HDAC4, HDAC5, HDAC7, HDLBP, HEBP2, HEG1, HELB, HELZ, HEMK1, HERC1, HERC5, HERPUD2, HES6, HEXA, HEXB, HHEX, HIBADH, HIF3A, HIKESHI, HINT2, HINT3, HIPK1, HIPK3, HIVEP1, HIVEP2, HM13, HMGA1, HMGCR, HMGCS1, HMGN3, HMGN4, HMGXB3, HMOX1, HNMT, HNRNPH1, HNRNPK, HNRNPL, HNRNPLL, HPCAL1, HPS3, HS1BP3, HSD17B11, HSD17B4, HSD3B7, HSDL2, HSF4, HSP90AB1, HSPA4L, HSPA5, HSPA6, HSPB1, HUS1, HYAL2, HYKK, HYOU1, ICE1, ICOSLG, ID1, IDE, IDH1, IDI1, IER5L, IFFO1, IFIT3, IFNAR1, IGF2, IGF2BP2, IGF2BP3, IGF2R, IGFBP4, IL11RA, IL13RA1, IL1R1, IL1R2, IL1RN, IL6R, ILK, IMP3, IMPDH1, INF2, ING1, INKA1, INO80D, INPP4A, INPP5A, INPP5B, INSIG2, INSR, INTS12, INTS9, IP6K1, IPCEF1, IPMK, IPO13, IQCE, IQGAP2, IQSEC1, IRF1, IRF2BP1, IRF2BP2, IRF2BPL, IRS1, ITCH, ITGA1, ITGA2, ITGA6, ITGAE, ITGAL, ITGAV, ITPR2, ITPRID2, ITPRIPL2, IVNS1ABP, JAG1, JARID2, JDP2, JOSD1, JPT1, JRKL, JTB, JUNB, JUND, KANK1, KANSL2, KANSL3, KAT6A, KATNB1, KBTBD2, KCMF1, KCNAB2, KCTD11, KCTD2, KCTD20, KCTD21, KCTD7, KDELR1, KDELR2, KDM2A, KDM3A, KIAA0232, KIAA1958, KIDINS220, KIF13A, KIF16B, KIF1B, KIF3C, KIFBP, KIFC3, KLC1, KLF11, KLF13, KLF3, KLF6, KLHDC3, KLHDC4, KLHL11, KLHL12, KLHL18, KLHL22, KLHL36, KLLN, KPNA3, KPNA6, KRAS, KRCC1, KYAT1, KYNU, LACTB, LAPTM4A, LARP1, LARP4, LASP1, LBHD1, LCAT, LDHA, LDLR, LEPR, LEPROT, LETMD1, LFNG, LGALS1, LHFPL2, LIG4, LIMS1, LITAF, LLGL2, LMBRD1, LMLN, LNPEP, LONP2, LONRF3, LPCAT1, LPCAT3, LPIN3, LRATD2, LRBA, LRCH1, LRP10, LRP3, LRP4, LRPAP1, LRRC47, LRRC59, LRRC61, LRRC74A, LRRCC1, LRRFIP1, LRRFIP2, LSM11, LSM14B, LSM8, LSR, LTB4R, LTBR, LUC7L, LUC7L3, LYL1, LYPLA1, LYSMD1, LYSMD3, LZTR1, LZTS2, MACF1, MACROH2A1, MAF, MAFK, MAGEF1, MAML3, MAN1A1, MAN1A2, MAP1LC3B, MAP2K1, MAP2K3, MAP4, MAP4K4, MAPK1, MAPK11, MAPK13, MAPK3, MAPK6, MAPK8IP3, MAPKAPK3, MAPRE1, MAPRE2, MARCHF6, MARF1, MAST2, MBD2, MBNL2, MBTPS1, MC1R, MCM9, MCOLN1, MCU, MDFIC, MDH1, MEAF6, MED1, MED18, MED4, MED8, MEF2D, MELTF, MERTK, MET, METAP1D, METTL5, METTL8, METTL9, MFNG, MFSD1, MIA2, MICAL2, MICU1, MIER1, MIER2, MIF, MISO1, MKNK1, MKRN1, MKRN2, MLEC, MLF2, MLKL, MLLT10, MLXIP, MMAB, MMACHC, MMD, MMS19, MOB1B, MOB3C, MOB4, MOCS3, MOGAT3, MOGS, MON1B, MORF4L1, MORN2, MOV10, MPG, MPHOSPH9, MPP1, MPPE1, MPV17L, MRO, MRPL33, MRPS6, MSANTD4, MSMO1, MSRB2, MT1E, MT1F, MT1G, MT1X, MTA3, MTCH1, MTCH2, MTERF1, MTF1, MTF2, MTHFD2, MTHFR, MTMR10, MTMR12, MTMR14, MTMR9, MTSS1, MTUS1, MVD, MXD1, MXI1, MXRA8, MYADM, MYC, MYCBP2, MYCL, MYL12A, MYO10, MYO1B, MYO1C, MYOM1, MZF1, MZT2A, N4BP1, N4BP2L1, N4BP2L2, NAA30, NAA40, NAALADL1, NABP1, NACC2, NADK, NADK2, NAMPT, NAPA, NASP, NAXD, NBEAL2, NBR1, NCBP3, NCK1, NCKAP5L, NCOA3, NCOA4, NCOA6, NDE1, NDFIP1, NDRG1, NDRG2, NDST2, NDUFA12, NDUFAF3, NDUFB1, NDUFS7, NECAP2, NECTIN4, NEDD9, NEK10, NEMP2, NEU1, NEURL4, NFATC3, NFE2L1, NFE2L2, NFIA, NFIC, NFIL3, NFIX, NFKBIA, NFKBIZ, NFYB, NFYC, NHERF2, NIBAN2, NID1, NIPAL2, NIPAL3, NLRC4, NLRC5, NLRP12, NLRX1, NMD3, NMNAT1, NMRK1, NMT1, NNMT, NOD1, NOD2, NOL3, NOL4L, NPDC1, NPHP1, NPRL2, NPTN, NQO1, NR1H2, NR2C1, NRBF2, NRBP1, NRDC, NREP, NRIP1, NRSN2, NSDHL, NT5E, NTAN1, NUAK1, NUCB1, NUDCD3, NUDT13, NUDT7, NUMB, NUP210, NUPR1, NUS1, OAF, OAS1, OAZ1, OCRL, OGDH, OGFOD2, OGT, OPA3, OPN3, OPRL1, OPRM1, ORC2, OSBPL11, OSBPL2, OSBPL7, OSGIN1, OTUD1, OTUD3, OTULIN, OXR1, OXSR1, P2RY2, P2RY8, P4HA2, P4HB, PABPC1L, PABPC4, PACSIN2, PAFAH1B1, PAM16, PAN2, PANK1, PANK2, PAOX, PAPOLG, PAQR4, PAQR7, PARD6A, PARP12, PARP3, PARP4, PARP9, PARVB, PASK, PAXX, PBDC1, PC, PCBD1, PCBP1, PCCA, PCF11, PCGF5, PCID2, PCK2, PCNX4, PCYT2, PDCD6IP, PDE4A, PDE6D, PDE6G, PDE7A, PDGFRA, PDHX, PDIA5, PDK4, PDP2, PDXDC1, PDXK, PELI1, PEPD, PER1, PEX13, PFKFB3, PFN1, PGAP6, PGK1, PGLS, PGRMC2, PGS1, PHACTR4, PHETA1, PHKA2, PHLPP1, PI4K2B, PICALM, PIEZO1, PIGK, PIGO, PIK3AP1, PIK3C2B, PIK3CA, PIK3R3, PIM1, PINK1, PIP4P1, PIP4P2, PIP5K1C, PISD, PITPNC1, PJA2, PKD2, PKIG, PKM, PKNOX1, PLA2G6, PLBD2, PLCB1, PLCD1, PLCG1, PLD1, PLD6, PLEC, PLEKHA7, PLEKHA8, PLEKHB2, PLEKHF1, PLEKHG3, PLIN2, PLIN3, PLIN5, PLK2, PLOD1, PLOD2, PLPBP, PLPP5, PLSCR3, PLXDC1, PLXNB2, PLXNC1, PLXND1, PNISR, PNMA1, PNP, PNPLA2, PNPLA3, PNPLA6, PNRC1, POFUT4, POGK, POLN, POLR2A, POLR2C, POLR2M, POMK, POMP, PON2, POU6F1, PPAN-P2RY11, PPIB, PPID, PPL, PPM1A, PPP1CB, PPP1CC, PPP1R15A, PPP1R3E, PPP2CB, PPP3R1, PPP4C, PPP4R3A, PPP6R3, PRCP, PRDM10, PRDX1, PREP, PRICKLE1, PRKAB1, PRKACA, PRKAG1, PRKAR1A, PRKCD, PRMT2IP, PRMT7, PRNP, PROS1, PRPF3, PRR5, PRRC1, PRUNE1, PSAP, PSD4, PSEN1, PSMA6, PSMB10, PSMB6, PSMD2, PSME1, PSME3, PSTK, PSTPIP1, PTBP1, PTBP3, PTDSS2, PTEN, PTGFRN, PTK2B, PTPDC1, PTPN1, PTPN11, PTPN12, PTPN2, PTPRA, PTPRN2, PTTG1IP, PUM2, PUS1, PUS10, PWWP2B, PXDC1, PXK, PYCR1, PYGL, QKI, QSER1, QSOX1, QTGAL, QTRT1, RAB10, RAB11A, RAB11FIP5, RAB1A, RAB20, RAB21, RAB28, RAB2B, RAB33B, RAB35, RAB37, RAB3D, RAB3GAP1, RAB3GAP2, RAB4A, RAB5B, RAB7A, RABGEF1, RAD23A, RAD23B, RAD9A, RALA, RALB, RALBP1, RALGAPB, RALGDS, RAMAC, RAP1GDS1, RAP2B, RAPGEF1, RAPH1, RARA, RARB, RARG, RARS1, RASGRP2, RASSF3, RB1CC1, RBKS, RBM34, RBM39, RBMS1, RBPJ, RBPMS, RBSN, RCAN1, RCL1, RDH11, REL, RELA, RELL1, RERE, RESF1, RETREG3, REV3L, REXO2, RFC2, RFC3, RFESD, RFX5, RGS12, RGS2, RGS3, RHBG, RHEB, RHOB, RHOBTB1, RHOBTB3, RHOC, RHOU, RIC1, RILP, RILPL1, RIMOC1, RIN1, RIN2, RIN3, RIOK3, RIPOR1, RLF, RMDN2, RMDN3, RMI2, RMND1, RNASE4, RNASET2, RNF10, RNF11, RNF121, RNF14, RNF145, RNF146, RNF149, RNF166, RNF168, RNF38, RNPEP, ROCK2, ROGDI, ROMO1, RORC, RPF2, RPH3AL, RPN1, RPRD1A, RPS27, RPS27L, RPS6KA1, RPS6KA4, RPS6KA5, RRAGA, RRAGC, RRAS, RRBP1, RREB1, RSBN1, RSF1, RSPH3, RSRC1, RSU1, RTCA, RTKN2, RTL8C, RTN2, RTN3, RTN4, RTTN, RUNX1, RUSC2, RYBP, SACK1G, SAG, SAMD10, SAMD4B, SAMHD1, SARAF, SASH1, SAT1, SAT2, SBF2, SC5D, SCAI, SCAMP2, SCAMP3, SCAMP5, SCARB2, SCD, SCFD1, SCN9A, SCNN1D, SCOC, SCPEP1, SDC4, SDCBP, SDF4, SDHAF3, SEC11A, SEC13, SEC14L6, SEC23A, SEC23B, SEC24A, SEC24C, SEC31A, SEC61A1, SEC61G, SECISBP2L, SELENOM, SELENOP, SEMA4B, SEMA4C, SEMA7A, SEPTIN10, SEPTIN2, SERGEF, SERINC1, SERINC2, SERINC5, SERPINA1, SERPINA10, SERPINB6, SERPINB8, SERPINF1, SERPINF2, SERPINH1, SERTAD3, SETBP1, SETMAR, SEZ6, SF3B6, SFXN4, SGK1, SGMS1, SGSH, SGSM3, SGTB, SH2B1, SH3BGRL2, SH3BP2, SH3BP4, SH3GLB1, SH3TC1, SHARPIN, SHB, SHC1, SHISA5, SHLD2, SHMT1, SHTN1, SIAH1, SIAH2, SIGIRR, SIGLEC1, SIK2, SIL1, SIPA1, SIRAL1, SIRT2, SIRT3, SIX5, SKIL, SLC11A1, SLC11A2, SLC12A4, SLC12A5, SLC15A4, SLC16A1, SLC16A10, SLC16A5, SLC17A5, SLC17A9, SLC18B1, SLC20A2, SLC22A4, SLC25A13, SLC25A20, SLC25A24, SLC25A36, SLC25A38, SLC25A45, SLC25A51, SLC26A2, SLC26A6, SLC27A3, SLC27A4, SLC2A4RG, SLC2A9, SLC31A1, SLC33A1, SLC35A2, SLC35A3, SLC35C1, SLC35D2, SLC35E1, SLC35F5, SLC35F6, SLC36A1, SLC38A2, SLC38A7, SLC39A10, SLC39A11, SLC39A13, SLC39A14, SLC40A1, SLC41A3, SLC43A2, SLC44A1, SLC4A2, SLC4A7, SLC61A1, SLC66A3, SLC75A1, SLC7A5, SLC9B2, SLCO2B1, SLCO4A1, SLTM, SMAD3, SMAD6, SMAD7, SMAP1, SMAP2, SMARCAL1, SMG6, SMG8, SMIM14, SMIM15, SMIM29, SMIM3, SMIM30, SMPD3, SMS, SMURF1, SMURF2, SNAPC2, SND1, SNN, SNRNP27, SNRPB2, SNTB1, SNTB2, SNU13, SNUPN, SNX1, SNX10, SNX11, SNX14, SNX2, SNX24, SNX25, SNX3, SNX33, SNX4, SNX6, SOCS2, SORL1, SOS1, SOWAHD, SOX12, SOX4, SP3, SPAG7, SPAG9, SPAST, SPATS2L, SPEN, SPG7, SPIRE2, SPOPL, SPPL2A, SPPL3, SPR, SPRED2, SPRY2, SPRY4, SPRYD3, SPRYD7, SPTLC2, SPTSSA, SRD5A3, SREBF2, SRP54, SRP9, SRSF7, SRXN1, SS18, SSB, ST13, ST3GAL3, STAM2, STAMBP, STAT3, STAT5B, STAU1, STBD1, STEAP2, STK10, STK25, STK26, STK33, STK38, STK39, STMP1, STPG4, STRADA, STRN, STRN3, STX3, STX4, STXBP3, SUFU, SUGP2, SUGT1, SUMO1, SUOX, SUPT3H, SVIL, SYAP1, SYMPK, SYNE1, SYPL1, SYT12, SZRD1, TADA2B, TAF1B, TAF2, TAF6, TALDO1, TANK, TAOK3, TBC1D1, TBC1D10B, TBC1D13, TBC1D14, TBC1D19, TBC1D20, TBC1D23, TBC1D2B, TBC1D4, TBC1D5, TBCB, TBCEL, TBKBP1, TBL1XR1, TBPL1, TBX6, TCAIM, TCEA1, TCP11L1, TCP11L2, TDRD7, TDRKH, TENT2, TENT4B, TENT5C, TESK2, TET1, TEX264, TFB1M, TFCP2, TFEB, TFG, TGFA, TGFBR2, TGIF1, TGIF2, TGM1, TGOLN2, THAP1, THAP8, TICAM1, TIGD1, TIMM21, TIMMDC1, TIMP2, TIPE1, TIPRL, TIRAP, TK2, TLE1, TLE3, TM2D1, TM9SF2, TM9SF3, TMBIM1, TMBIM4, TMC8, TMED2, TMED7, TMED9, TMEM102, TMEM106A, TMEM126B, TMEM135, TMEM14A, TMEM150B, TMEM165, TMEM170B, TMEM181, TMEM182, TMEM212, TMEM216, TMEM222, TMEM237, TMEM243, TMEM248, TMEM250, TMEM259, TMEM33, TMEM37, TMEM39A, TMEM41B, TMEM51, TMEM63A, TMEM65, TMEM70, TMEM87B, TMEM94, TMLHE, TMT1A, TNFAIP1, TNFRSF14, TNFRSF19, TNFRSF1A, TNFRSF21, TNFSF13, TNFSF4, TNIP2, TNKS2, TNNI2, TNPO3, TNRC18, TNS1, TNS2, TNS3, TOB1, TOB2, TOE1, TOGARAM1, TOGARAM2, TOM1L1, TOP1, TOR4A, TOX4, TP53BP2, TP53INP2, TPCN2, TPD52L2, TPK1, TPM1, TPM3, TPM4, TPST1, TRA2A, TRAF1, TRAF6, TRAM1, TRAPPC10, TRAPPC14, TRAPPC6B, TRDMT1, TRIB1, TRIB3, TRIM13, TRIM14, TRIM21, TRIM24, TRIM47, TRIM8, TRIO, TRIP10, TRIP11, TRIP12, TRIQK, TRMT112, TRPM2, TSC1, TSEN15, TSLIG3A, TSPAN13, TSPAN4, TST, TTC7A, TTL, TTLL4, TTYH3, TUBA1C, TUBA4A, TUBB2A, TUBB2B, TUBB3, TUBB4B, TUBGCP2, TUFT1, TULP3, TUT7, TXN, TXNDC12, TXNDC5, TXNDC9, TXNIP, TXNRD2, TYMP, TYROBP, U2AF1, UAP1, UBALD2, UBAP1, UBC, UBE2B, UBE2D2, UBE2D3, UBE2E1, UBE2E3, UBE2F, UBE2G1, UBE2G2, UBE2J1, UBE2N, UBE2Q1, UBE2T, UBE2W, UBE2Z, UBE3A, UBE3C, UBQLN1, UBR5, UBXN7, UCHL3, UEVLD, UGDH, UGGT1, UGP2, UNC13D, UNC50, UNC80, UQCC1, UQCC6, USF2, USO1, USP12, USP14, USP25, USP3, USP30, USP31, USP34, USP4, USP48, USP8, USP9X, UTRN, UXS1, VAC14, VAMP3, VAMP4, VAMP5, VAPA, VASN, VASP, VAT1, VCAN, VEGFA, VEGFB, VEZF1, VHL, VKORC1, VOPP1, VPS18, VPS26C, VPS28, VPS33A, VPS36, VPS37A, VPS39, VPS4B, VPS50, VPS51, VRK2, VSIG2, WARS1, WASF1, WASHC4, WBP2, WDFY2, WDFY3, WDR13, WDR41, WDR45B, WDR47, WDR48, WDR90, WDR91, WIPI1, WNT2B, WSB2, WTAP, WWC2, WWP2, XBP1, XKR4, XKR9, XPO4, XPO6, XPR1, YBEY, YBX1, YIF1A, YIPF3, YIPF5, YIPF6, YJEFN3, YPEL5, YTHDC1, YTHDC2, YTHDF1, YWHAB, YWHAE, YWHAG, YY1AP1, ZBED11, ZBED8, ZBTB14, ZBTB17, ZBTB38, ZBTB40, ZBTB45, ZBTB7A, ZC3H11A, ZC3H12A, ZC3H12C, ZC3H12D, ZC3H4, ZC3H8, ZCCHC2, ZCCHC8, ZDHHC16, ZDHHC21, ZDHHC5, ZER1, ZFAND2B, ZFAND5, ZFAT, ZFP36L1, ZFP64, ZFYVE16, ZFYVE9, ZGRF1, ZHX1, ZHX2, ZKSCAN2, ZMAT1, ZMPSTE24, ZMYM4, ZNF12, ZNF148, ZNF174, ZNF205, ZNF217, ZNF219, ZNF264, ZNF267, ZNF280D, ZNF281, ZNF296, ZNF3, ZNF318, ZNF326, ZNF33A, ZNF410, ZNF438, ZNF44, ZNF503, ZNF554, ZNF572, ZNF589, ZNF615, ZNF616, ZNF623, ZNF641, ZNF644, ZNF649, ZNF675, ZNF689, ZNF703, ZNF71, ZNF746, ZNF747, ZNF76, ZNF764, ZNF787, ZNF843, ZNRF1, ZRANB3, ZSCAN12, ZSCAN25, ZSCAN26, ZSCAN9, ZSWIM4, ZXDC, ZYX, ZZZ3
Column: NIHMS2011870-supplement-4.xlsx-Dias_et_al_Suppl_File_3_ENCODE-Supplemental_File_3_Transcripts_Modulaed_by_ATRA_in_MDMs_Identified_by_ENCODE_with_RARE_in_their_Promoter

Paper: PMC11341200 (part 2 of 3)
